Paper: PMC8763212
Gene lists read by software from the paper's tables and supplementary files (Rummagene). Names were converted to human gene symbols, whatever the organism studied; row order is not kept.

Column: epi-2021-0476.nxml-Table_1-Receptor_mediator
Caption: mdig-expressing (mdig+) cells. Accordingly, there might also be other mediators involved in SARS-CoV-2 entry. **Table 1**  Epigenetically upregulated receptors/mediators associated with SARS-CoV-2 entryACE2NRP1NRP2AT1RCTSDCTSLPTGER2-4SLC6A20/SIT1IL-6
Genes (7): ACE2, AGTR1, CTSD, CTSL, IL6, NRP1, NRP2
